Paper: PMC5683669
Source: Rummagene, which extracts columns of genes from supplementary tables. Genes are given as human symbols even where the study used another organism, and not in the table's order.

Column: mmc1.xlsx-Sheet1-Gene_symbol
Caption: of 48 DEGs (35 up-regulated and 13 down-regulated) were identified (Supplementary Fig. S4B and **Supplementary Table 1**)  Supplementary Table 1Grade associated DEGs
Genes (47): DSC2, LPCAT1, SULF2, TSHZ2, SCG5, CHSY1, CD44, COL11A1, APCDD1L, CAPG, ACSL1, SLC43A3, TCN1, IRAK3, ROR2, TFAP2C, BCAT1, NPTX1, ARHGAP24, DECR2, PNMA3, EYA2, KRT19, KCNS1, TNFRSF14, ETFDH, ADHFE1, UBASH3B, LAMP5, TRNP1, GSTM1, LHFPL2, COL10A1, CCL13, CCL18, C1orf115, SLC7A5, ME1, PRKCA, ERBB3, ADORA2A, PTGR1, PTAFR, BKGD, STEAP3, MXD4, TLCD3B
